Paper: PMC9297641 (part 19 of 92)
Source: Rummagene, which extracts columns of genes from supplementary tables. Genes are given as human symbols even where the study used another organism, and not in the table's order.

Column: 12920_2022_1306_MOESM3_ESM.xlsx-GO_gene_sets_used_in_the_GSEA-Unnamed_54
Caption: Additional file 3. GO and KEGG gene sets used in the GSEA
Genes (2115): UPP1, NODAL, B3GALNT2, DLL1, BCL6, BACH2, RPL39, LAMA3, ST3GAL1, TCF12, WRN, LATS2, KCNMA1, DDX3X, CD209, NTN1, STYXL1, MRPS28, PKP2, ISLR2, PPP1CA, POLR2A, IFI16, GTF2I, PIK3CA, FUCA1, SULF2, NRG1, MRPS25, TOP2A, BTC, HTR2A, RBX1, CNIH3, GCLM, ATP6V1A, PTPRN2, NFIB, CEACAM1, CXCL10, SOD1, PSMD2, NPM1, PPBP, SACS, ECE1, SOX4, SLC26A2, CTBP1, HLA-G, PABPN1, LSS, PINX1, HLA-DPB1, KIF4A, MASP1, HS6ST1, ECM1, SLC30A8, CCL16, GNPTAB, SFTPC, MS4A1, AURKB, BCL2, CTSK, COX6B1, AKR1B1, RETN, RNF34, APC, ACSL3, SRP54, VPS13B, LTC4S, MRPL17, FGF3, CHMP2B, TMSB4X, GSTT1, GEMIN7, HMGB1, NUDT16, GOSR2, ZFPM1, TFAP4, SPTAN1, APTX, ATP2B4, ITPKA, HGF, NFIA, NKD1, ELOVL4, NONO, SCN1B, EDN1, ATCAY, SLCO2A1, ITGAV, ABCA3, MX2, ETS1, CASQ1, PGLYRP4, CST3, INSR, IL4, GDF9, PSMA5, KCTD17, SEMA4C, FBXL5, KIF2B, ADRA2C, APOBEC3B, MYOT, OPN1SW, SLC24A1, NANOS3, SLC6A18, PKP1, FLII, DBNL, RAB21, CPN2, ACAA1, IVD, MTX1, PGAP1, SRPK2, MAP4K2, EPS8, RBPJ, OR1A2, CNOT7, TCF4, MBTPS2, CALM1, TGFBR1, CSH1, RFC2, LMNB1, EPM2AIP1, ID2, CCL7, GAS1, GNGT1, LIPT1, GOLGA2, CBR4, KIF20A, MTX2, UBQLN3, IL1B, NMT1, LGALS3, MIXL1, SPHK2, RECQL, MAGEL2, LIMK2, WT1, ABHD4, BCHE, WNT1, CNIH2, NOXO1, CDKN1C, CSK, CLCN5, BBS2, SYNJ1, PRKAB2, BRF1, DAB2, DALRD3, NPHP3, CCDC8, TP53INP2, PDGFRB, RDH11, TBL2, TSFM, KLHL7, ATP2A2, MAP3K7, IL10, SGPL1, AP3B1, IRS1, NSUN2, ADORA1, EIF2AK3, MAX, SAMHD1, N4BP1, ARIH1, STS, MEF2C, GLB1, CLDN1, BMP2K, SHOC2, ACSL1, CNDP1, GADD45B, SOCS3, EPHB2, ITGB2, TRIB2, ATR, KCNK4, FOXH1, MGRN1, RASGRP1, DNMT3L, PTPRC, SF3B1, CLASP1, SH3GLB1, AK2, CRY2, KCNK9, PNKP, GLI1, SPTBN4, HK1, NOTCH1, SRI, BIN1, TMEM100, DDB1, RGPD1, DARS2, PRRT2, HLA-DRB1, FREM2, PAFAH1B1, USP18, KCNB1, FUS, SMAD3, PALLD, B3GALT2, IFNG, CHMP1B, POLG2, AVPR1A, MAPK8, IL12RB1, BAMBI, SULT1A4, SCN10A, ATF3, WAS, RELA, CYFIP1, RBBP4, MAN2B1, NUS1, TAF6, SPRED2, LRP8, KCNQ1, RAP1A, RAB11A, PHF8, EPS15L1, SNX17, CCDC91, ENG, RSRC1, GSS, MIPEP, NUP54, CASP10, PTPN12, SLC11A1, ODF2L, POLR2H, SLC30A1, FGFRL1, RPL26, NUP85, SYP, RGS2, TRAPPC5, UBB, KCNN2, ATN1, SPIRE2, WDR26, COG1, RASGRF1, RPL18A, CCL3, SMARCD1, GBF1, PYCR1, NCOR1, EXPH5, HK2, NCF1, SH3BP1, MTM1, GLUL, RPS6KA5, COX7B, WNT2, STMN1, FRMD4A, REN, TESC, IFT52, CHD7, HRAS, PPARG, TTL, KCTD6, KCNE1, IL15, RPA3, FBN1, CBX8, GPR35, VAC14, TCN2, FOLR1, ODC1, SLC26A6, WNT5B, DIP2B, EFTUD2, LMBR1, HMOX1, HMBOX1, GNPTG, CYP26B1, RAB18, CTH, PYGO2, DTX3L, FTL, HES3, BAK1, ANAPC13, GGCX, ANKFY1, ABCA13, ECEL1, ELAC1, UMOD, PANK2, DNMT1, DEFB124, TRPV1, SRC, DMD, GPAA1, CREBBP, ADNP, NLGN1, PDHA1, CAD, OR51E2, CRTAP, PIGM, RNASE2, VPS37A, TSEN54, PALS1, DYSF, SNAP25, SRCAP, RPS7, TP53, CDC27, SPTBN1, DYNC2LI1, MPP1, ALG6, TRIP11, VPS33B, LYL1, HDAC11, ANKRD17, SNX12, HSP90AA1, IL7, EPS15, POU4F1, TLR9, POMT1, PNPT1, RAC2, HES5, IL2RB, MIA3, MAFA, TDRD7, AGA, SLC26A1, PMM2, PDK4, COBL, PTEN, VPS13D, SMYD2, ATP1B1, ADD1, ITGA2, GMDS, FHL2, SKIC2, BLM, RNF152, TREM2, ITGA1, SULF1, SFRP1, OXSR1, NUP205, NBN, BIRC5, CEP164, GANAB, PELI1, TMEM39B, PITX2, TRAPPC2, DLX1, GZMB, PIN1, PRR7, RNF40, PEX13, GPM6A, SYVN1, EIF4EBP2, ERF, GAA, RILP, PGM2, MSX2, DHX37, PDK2, PIK3CD, TNFAIP3, RAD9A, CR2, MYLK, COL11A1, ZNF16, RNASE1, VMAC, CASK, NDN, CBS, FIBP, AMOT, VANGL2, NAP1L4, YAP1, DTX1, CD247, COL18A1, CABP4, BBC3, AMACR, TM7SF2, TCTA, TRPC4AP, ONECUT1, SMAD7, DOT1L, B4GALT5, USP30, COL2A1, JPH2, RBCK1, GTPBP1, GNA11, PRMT7, IRX1, MSH2, HDGF, TRMT5, ORM2, IDH1, BAG3, NRAS, MRPS14, MAP1B, CD4, MAPK8IP3, IL27RA, CLIC2, RHBDD2, UPF2, MAPT, P2RX4, PDZK1, TJP2, ANKH, SSX2IP, MVK, HLA-DRB5, BCS1L, PRMT2, XRN2, FZR1, XRCC2, LTF, ACTN2, ZNF41, BRSK2, CNOT1, RNASEH1, HBZ, SMO, KRTAP23-1, TTLL11, GAB2, METAP1, ACD, TRAF5, KPTN, SRGAP2, PTPRN, VAMP1, SH3TC2, ADAR, DBT, ITGB1BP1, NAV3, EPB41, ELN, CYBRD1, DBN1, XRCC4, POFUT1, CAPN3, TIPRL, MPL, NTRK2, PIGK, DMPK, SLC17A5, FASN, PTK2B, PCTP, ELMO2, TOP1, ATP2C1, SLC40A1, FGF13, ITGA7, PRICKLE2, CTNNBIP1, TPM2, DAPK2, FANCL, IL23A, NFKBIZ, MAPKAPK5, P2RY6, FXR1, CDC26, FBXO38, PDCD10, HFE, PRKDC, PRKAG2, MAGEF1, MAFB, GMPPA, D2HGDH, HBD, SLC43A2, CYP51A1, JAK2, NTRK1, GNG10, KLC2, YWHAG, OGFOD1, EPHA3, ST3GAL2, TMC8, IL11RA, PDPK1, VAV2, TBC1D24, ITGA6, DOCK9, FOS, NFKB2, ATP6V1B2, ATP8B1, MEGF8, CRHBP, NCF4, P2RX2, NTNG1, HM13, GSC, GNB3, COLEC11, CD79B, CDC73, RFX2, DGKA, AURKA, LMOD1, LAX1, WNT3, LMX1B, FOXC2, PLA2G2A, ISOC1, GIMAP7, MYB, SYMPK, SLC3A1, MUC1, PSEN2, POLR2D, SERINC5, ERCC6, PYCARD, HLA-E, RIPK1, FBXW8, TAAR9, AIF1, PSMB6, MRPS2, ICOSLG, PAX2, RDX, COL6A3, NDUFAB1, HLA-F, SERPINB11, SPATA7, SP100, IPMK, NEK1, AFG3L2, WDR37, DNAI1, IL10RA, HEXIM2, HLA-DRB3, CDH15, MCF2, GPC4, PHYH, PIGL, DRD3, IRS2, CTNND1, ABTB2, NPR1, NPPC, NFKBIA, XPA, PCCB, RAI1, BLOC1S3, RHOT2, B4GALT1, ATP7A, TSEN2, TMEM67, DNMT3B, PPIL2, NR2F2, EIF4ENIF1, GALC, ABCB7, SFXN1, NHERF1, SHMT1, DVL3, PPP2R2A, STAT3, ITGAM, PTK2, STXBP6, NEFH, SMARCD2, DNM2, DAXX, NGRN, DNAJA1, MCM3AP, BST1, CDK5R1, MOV10, PIGB, XRCC1, FBXO28, USH1G, NR2E1, PDE6H, MCM8, IGF1R, OR2T6, SLC25A4, RANBP2, MCOLN2, RBL2, MAP2, SMARCA4, RGN, LGMN, INVS, MRPS33, BGLAP, CDKL5, ZC3H3, RFWD3, WNK2, ECT2, HSPA1B, STARD3NL, PEX6, FKBP2, RBBP8, UCN, POLD1, TNKS, ERCC4, GALNT12, RPS6KA3, FBXW7, WARS2, CAV1, CLN3, GATA5, RHOBTB3, WDR81, NDST1, GUSB, RARRES2, AIRE, ARL13B, NDUFA13, ISCU, ONECUT2, NLGN2, SYT9, SOS2, G6PC1, ARRB1, PLK1, STXBP1, UVRAG, TESK1, PFN2, MUS81, IFI6, CALCR, PLA2G4D, PNPO, TFPT, WNK1, CDH1, AKR1C3, RNF122, SYNE2, CFAP418, NEK2, TNFSF14, TPM1, ZBP1, LEP, DLG3, NR1H2, CD86, NCF2, TLR3, EPHA1, TPR, RAB11B, EIF2B1, SEC24C, PRKCQ, CHM, PTPRZ1, PEF1, RHOA, TRMT1, ANXA11, PYHIN1, BCCIP, SETBP1, USP47, SYCP3, POU2AF1, PTPN22, KIFC1, PKHD1, RPL37, ZDHHC22, MITF, EPB42, EGFR, ABCC9, NFYC, SNX10, IQSEC2, HSPA8, ENPP7, MGAM, FDX1, HSPB1, MAPK1, PTGR3, SMPD3, HSP90AB1, ATXN10, PLEKHN1, SNX14, DACT1, PFKL, SLC44A5, MCTP2, RYR2, EMB, OSBPL3, ARHGEF3, DHX36, MFAP5, WFS1, ARSK, ZNF706, DNAI2, GPSM3, FFAR3, PSMA3, S100A8, LAMA5, VIP, CHN1, COTL1, HSPA2, ACVR1, DUOX1, LBR, GCH1, RAB11FIP3, GJA5, DVL1, RASD2, PPP1R9B, RGS4, VDR, HIRA, RPL23, TNR, YWHAH, NRGN, NNT, PIGA, ZC3H12A, CRELD1, RRAS, CSNK2A2, CAV3, GNAI2, SSR4, GALNT17, MAN2A1, SGSH, PSMD5, PIGC, TXNL4A, IL20RA, VPS36, KLF4, HCN1, GBA1, GP1BB, GPS2, CD47, IGF1, FBXO31, MAD1L1, ATP6V1F, SLC6A2, RPL15, TRAK1, GUCA1A, EGR2, FOXE3, GCM1, TFAP2A, BMP5, MS4A2, TFRC, SYT11, SLC29A2, SDHC, NUP62, PRAME, RET, CD81, CLDN6, GDPD3, P2RX7, ABCD1, CD55, SMARCC2, NDUFB10, RPS24, TRAPPC4, MLLT3, EZH2, PGM2L1, EPAS1, ITGB3, GTF2H1, TCIRG1, ABCG1, PARP4, HSPA1A, NCOA7, PPME1, GPR65, TOMM20, IRF5, MMP2, MYD88, CPAP, PTPN11, C1QBP, SEMG1, KIF21B, MEN1, NME1, TAB3, FXYD5, HDAC4, RNF4, PDE4D, RHAG, NDUFV3, ADRA1A, TIAM1, NDUFS7, JAK3, TNNI3K, NF1, PLK4, FOXF1, NDUFS1, PLA2G2D, ACOT12, MTRF1L, OFD1, SDHD, POLR2C, LRRK2, MAF, ANGEL2, PPID, OAT, NOS1, NME3, GGT1, DKC1, GABRA4, SLC41A1, PPM1J, CLPB, CYP27A1, CRKL, ATP11C, ISL1, ERCC5, SEC61A1, YIF1B, ZDHHC17, RAD50, DYNLL2, RPS23, MYL1, CCL19, SEMA3E, SPAG16, ACY1, KIAA0586, MMP9, PHEX, SLC25A22, PSME4, SPRED1, NLGN3, CACNA1I, SLC39A13, DHODH, SYK, DDR1, PLCG2, ST6GALNAC5, PLA2G4A, NTF3, SLC25A12, ATP6V1B1, EMD, HCCS, RPL18, SNRPD3, ING1, ADH5, HDAC3, RMI1, ADAM33, FGB, YPEL5, ALG9, RAB27A, TNNT2, GRIN2B, HOMER2, QDPR, EHD2, ERCC8, FER, IDI1, ANXA1, CPLX1, COL17A1, OTUD1, HPRT1, GALK1, IFNA10, CYLC1, PYCR2, STX2, RPL5, IDE, SIM1, SLC35A3, HIPK2, ADRB2, GPC1, SUMO2, HIC2, CUBN, BMP1, COX5A, COG7, PRX, GTF2IRD1, TSPO, DEAF1, P2RX3, F2R, GOLPH3, TCP1, PPIB, USH2A, KCNG1, SUPT6H, TERF2, SLMAP, RPLP2, NCK2, PTCH2, GADD45A, WWOX, MMP14, PCBD1, SCN5A, SCP2, SUZ12, ELOVL5, NDUFS8, PLA2G2E, SLC12A8, PASK, BCAN, KLF11, VPS4A, NEDD4, KIF1B, CD3D, PTN, SLC25A24, TYRO3, ATRX, KCNN4, CANT1, ADORA2A, GNAS, SEMA4A, PTRH2, UBE2D1, ATP8A2, SLC15A2, SLC1A4, PLA2G3, MCCC1, KCTD1, EIF5, DYRK2, AIFM1, NTRK3, RBM10, PSEN1, SH3YL1, PALM, SAMD4A, DOCK8, BRAF, DGKQ, ARHGEF9, BPI, ATP6AP1, MUSK, COL9A3, TRIP12, POLR2F, TRRAP, BICD1, NEK10, POLR1B, CLDN16, RYR3, S100A14, GPR55, GUCY2D, CSF3R, CD74, TMEM107, CSNK1G2, PSMB8, DERL3, CYP1A2, ELOVL3, NOS3, NGLY1, CHMP5, FAT4, CASC3, PRG2, PTPN2, PLAGL1, SDHA, GCNT2, INHBB, ATP6V0A1, DYNC2H1, SPACA1, TRAF2, SIX4, LMAN1, MSH6, OTUB2, SETMAR, TMOD4, M6PR, IFIT1, PPP1CB, SFXN3, OR6C3, NGFR, RPS27, SLC9A1, KCNJ5, EHMT1, PAX8, CTSC, KCNJ2, ABCB1, PCDHA12, MAPKAP1, SERPINH1, COX10, PSMB1, RNF20, SLC25A16, MAP1LC3B, PKN1, STAB1, RAN, RARA, ROCK1, IL18RAP, STRC, MPP7, GSN, PLP1, CDC6, TNFRSF1A, BCL11A, LIMS2, BICD2, NDUFB11, FOXP1, PRPF19, SLC27A1, PDE4A, ASCL1, EPB41L1, USP9X, RRAS2, OR9I1, USP51, GNG2, FCER1G, ADAMTS19, PKD1, OTX2, RRM2B, SLC2A1, TCF15, HLA-B, TRPS1, RASGRP3, PDK3, DHFR, MR1, SLC45A1, RPL36, MRPL55, UQCRC2, TYW2, CLDN18, NDFIP2, SREBF1, RPL34, EOMES, POLR2I, AKT1, CNN2, GRN, PRKCA, PSMD4, PTPN23, MCOLN3, HDAC1, OPTN, UGCG, GAS2L2, NCOR2, FGA, ALPL, DKK1, HADHB, PPARD, ARG1, NAGS, MXRA5, FKBP10, CCT5, EIF4G2, IRAK4, RFC4, DSP, DDIT3, DUSP19, KRTAP10-5, BCR, TPCN1, MDH2, ITSN1, APP, ADRB3, MBD3, CD53, CCBE1, SIPA1L3, PPP1R9A, DYRK1A, TMOD1, TXN, DNAH5, NT5E, HSPA6, TNNI2, SYT5, SCRIB, CCL2, SPG21, SIRT7, CAPNS2, GATA4, TTR, TMC4, EEF2K, RFX5, HEXA, NEO1, CAPN2, IL18R1, KCNH4, SEC23IP, TERF2IP, MMAA, PSMB4, PIK3C2A, DCTN1, CYB5R3, CHRNA4, ATP6V0A2, AKT1S1, TMEM39A, FCN1, DCUN1D3, AKT2, UPB1, MYO9A, XYLT1, ME1, BMP2, NUP88, MTRR, AGRN, MDM2, USP49, PACS2, OPRM1, BAX, YME1L1, RPS6, CAPN7, TICAM2, LARP1, IFT172, ACSL4, HOXD13, MKS1, TGFBR2, SLC12A9, RPL27A, FOXJ1, MMP1, COL13A1, PHF14, SYT12, ASCC1, CPA3, JAG2, ANG, APCS, MRPS23, NFASC, CLSTN1, NUP210, UHRF2, STYX, AP2M1, AP4M1, STIM2, CYP17A1, GPRASP3, DHCR7, STIM1, RNF113B, ERAL1, MYC, NTSR1, CHST3, AZU1, MYOD1, SEMA5B, TARDBP, TAF2, FLT3, GSK3B, EPHB4, CCL5, NPHP1, PPP1R15B, OAS1, RNASEL, MSTO1, SIGLEC7, PSMD8, ARID1A, ZFP36, ADCY4, EDAR, NUP133, UCP2, EVC, MAPK15, NF2, UBE3B, LIMK1, FANCA, ICAM1, SYNE1, RAF1, VTI1A, IRF8, MECP2, GATM, FEN1, PDGFA, DDX6, AHSG, AAAS, CPEB2, ITSN2, IRAK1, SYT17, PEX5, PUS1, AGXT, PML, POR, TIPARP, NEXN, MACF1, FANCF, INPPL1, GPR161, NME7, ANGPT2, GBE1, SOD2, LPL, NEB, BMP7, TMTC3, DRD4, IRX3, MFGE8, P2RX5, HERC2, CD40LG, LHX5, SSNA1, CLCNKB, LDHA, RAD51C, S100A9, MAPK3, LBP, ADAM17, SPTA1, GPR101, DOK1, LIG4, GRM4, SLC35D1, PRTN3, KCTD7, MFN1, AVP, ARFGEF2, CYBA, PLRG1, EREG, CLNS1A, KCNA1, DNAJC3, SLC2A9, HYAL3, FZD5, B2M, ITGB4, RAC1, STK39, KCNN3, IGFBP2, C11orf65, HSD17B4, GLA, CORO1A, SESN1, GPD2, TUBGCP5, CA2, CYP4V2, TAF4, GTF2H5, SH3RF2, BCAS3, RYR1, BRCA2, BSCL2, MKKS, LMOD3, SLC4A1, HSPA5, RAB6A, SMAD4, MLH1, TERT, OVGP1, APOA1, CTDP1, ZNF219, ARFIP2, ENPP2, SOCS2, TGFB3, SYNPO2, APAF1, SORL1, PDGFB, ZFAND2B, L1CAM, MAOA, CTSZ, PTPN9, KCNS2, SLC25A3, PKD2, ASNS, CD80, BMP6, SPMIP4, GNG7, RUSC2, CAMK2N1, FLNA, TUBGCP6, ABCG5, USP15, TRH, WDR13, PEX1, C12orf57, SCYL2, PMS1, SPAM1, ERN1, LIMA1, DNASE1L3, PRKAR1A, DIAPH2, FBXO5, ATXN3, GMPS, TICAM1, SAA1, CSF1R, PEX16, SLC25A13, GPX4, NVL, POLA1, NPR2, SMARCA2, BCL2L1, GFRA4, ZNF541, LDLRAP1, CACNG5, PSME2, NUP43, SLC1A5, CHAT, AUTS2, PNMT, RP2, MFHAS1, ZBTB17, PDGFD, PBX1, YY1AP1, RPGR, IMPDH1, GTF2H4, LCK, AFF2, CRB2, KIF22, HSF4, RHOQ, TUBG2, RFX3, ITGAX, SIN3A, DUSP7, ACP2, MPG, ANAPC7, SLC11A2, RNASEH2A, PARD3, FOXP3, SNRPE, PRKACA, IL18BP, BOP1, ROCK2, GATA3, TMEM98, ATP1A1, IGFBP5, TRIO, ZMPSTE24, KCNH2, HBA2, SNCA, NDE1, NOTCH2, RAB8B, OVOL2, PUS7, CCT6A, TNPO3, CSF2RB, RPL13, ARSB, ABR, MAPK9, DCK, PCSK5, SAR1B, RPSA, FCER2, EBP, WDR48, ANXA2, IL7R, FANCE, MICAL1, KIF3B, TMEM64, JUNB, TGFB1, RANBP6, PLEK, MICB, ARL3, IL1R1, MSH3, EXT2, PARK7, UBE2U, POLE, TIMM8B, HBB, SKIL, HIC1, ETV5, DNAJC19, AGGF1, ATP6AP2, PPARGC1B, SHANK3, RNF149, PFAS, PLXDC1, ADRA2B, ITGA3, NUP153, ECH1, APOBEC3A, ANK1, NAB2, BRCA1, PIK3C3, CNOT2, SMARCB1, CDH20, PEX26, PRNP, PUM1, EDA, KREMEN1, CHODL, RP1L1, VASH1, CXCL5, FBXO2, HOXD3, STX18, GBP1, CDC42BPB, LIF, CNOT6L, LPXN, TNFSF4, CD300LG, CALM2, DPP4, FHL1, LRP5, TNFRSF13B, PCSK9, SEH1L, CDC25C, PACSIN1, TBX6, ALDH18A1, CCS, PFKFB2, TRADD, AJAP1, RDH14, DDX18, NIPBL, ITGA5, PLAA, PSMD9, ANGPT1, HDAC2, DAPK3, IL6, ANAPC1, IL12A, BCL11B, FBXW11, TBCE, CASP2, NDUFS4, GREM1, DGAT2, MGAT5B, APOA2, LOXL3, GLRX, ABCC2, ECHDC3, COL1A2, DAG1, CCR7, SERPINF1, AHI1, TRPC6, COG4, SPINT1, PIGV, SP1, P2RX1, AP2S1, DDHD2, DPM3, CDC14C, KIT, FABP4, DCTN3, PLOD3, CDC14A, STIL, NQO1, CD2AP, RAPSN, TRIM25, GNAO1, EIF4E, HEY2, ITK, MRPL18, PRC1, RPA1, SLC25A27, DHRSX, ZBTB16, TDRD9, C1QA, EPGN, NUP160, GPR137B, PSMC6, PLCE1, TMEM38B, GLYCTK, LRRC19, EGF, NSF, HAAO, ALKBH7, RPL31, UNG, NR0B1, PRPS1, GLYATL2, CCDC47, DGCR8, CRB1, FCGR2B, ESR1, FECH, BAP1, PHGDH, UPF3B, POU5F1, PSMD7, POLM, HSPB7, ABT1, HNF4G, ZDHHC2, ACSBG2, LPIN1, DST, GNA15, KCNJ10, RSPO2, SLC35A2, TBK1, PLCG1, CSPP1, GTF2A2, APOF, COL1A1, DDX41, FBXO7, PPFIA1, DNAL1, SH3BP2, PPP6C, IGFBP4, IDUA, NLRP3, PEX14, GAL3ST3, MRPS21, AFF4, TTN, TRIP13, BTK, TPP1, FAM111A, IFT80, MTIF2, COQ9, YWHAB, PPM1B, RAB9B, ALDOA, PIK3C2B, ADM, DISC1, SNAP23, RPS27L, KRT18, SQSTM1, SOX10, LYN, MYH7, SLC16A2, SLC20A1, FFAR2, MLH3, SDHB, SFTPB, FGF2, ZIC2, ME2, POLR1E, HLA-DQB1, GSTP1, RBBP7, BBS7, PPP2R2D, LEF1, CTLA4, ERCC2, PRKAA1, ERC1, ZNF383, MEF2D, PLCL1, TAF13, PLD3, THTPA, TREX1, NXN, GFM2, ABL1, FKBP1B, TNKS2, PRKCD, ELL3, COQ2, HOXA5, ERLIN2, NPPA, CACNG6, PLEKHA4, RCN3, ZNF148, INPP5E, GNG12, ST3GAL3, HESX1, SATB2, MYH3, HEPACAM, SLC6A20, ATG5, ACP5, DHX9, ACACA, EP300, ACTB, JMY, RPL35, GRIP2, CTNNA1, FLCN, CD36, SCFD1, LLGL1, CLEC12B, SH2D1B, PURA, PFN1, AGL, CDK5RAP3, MEF2A, ERBB4, COX7A2, ACAD9, ALG3, FXN, PLS1, ARID2, RANBP3, SSH1, XPNPEP3, UNC119, PSMD10, CHRNA9, COL8A2, PLXND1, GORASP1, IK, FRAS1, ZSWIM6, SPN, CYP2J2, GATA1, PLCB1, SLC30A9, CDC14B, RNF13, BANK1, CAPZA1, PIGN, GHRL, MBP, CALM3, ATP13A2, FSCN1, ALDH5A1, CABIN1, SPESP1, CDT1, CNOT3, LTK, CCND1, GPAM, PDXP, SUCLG1, XBP1, PACS1, MIF, DYNC1I2, SHARPIN, PDE3A, CYP2R1, SCD, GALNT3, DECR1, ATF6, RBMX, PPA1, ASAH1, LEO1, COX4I1, EHD4, SREBF2, UXT, OBSL1, TRIM32, VPS33A, PLOD1, PTGS2, SKI, SNX15, ARL6IP6, BDNF, FOXJ2, CYBB, METTL1, SFRP2, NEUROD2, ABLIM3, IRF6, XYLT2, PHB1, BMX, CKS1B, IMPG2, EHD3, ERCC1, MYO5A, PTK7, LAMP2, AKR1D1, PTGER4, CSF2RA, TNFRSF14, EFNA1, GRIN2A, TNF, DHCR24, MAB21L1, ASH1L, GSK3A, GPR149, RBM8A, GPC6, SYT3, UCHL5, ADAM19, ATXN2, BNIP3, PSAT1, TCF20, OTOP1, JAG1, STAG2, RIF1, VASP, TRIM63, SUCNR1, GABRB3, GOLGA4, WDSUB1, CHST11, CLCF1, PROCA1, LMNA, TUBB, TSC1, CCDC51, MCC, PNPLA8, ADRA1D, FABP5, RELB, TRAF7, FASLG, GABARAP, CDH2, HCN4, CLTC, PRKAR2A, VPS37B, BRPF3, ADIPOR1, SLC19A2, BCL3, TMF1, CLCN7, NTHL1, ILF3, PPARA, PSMD13, KPNB1, STAT1, SRY, AP1G1, NSL1, CDC42EP1, PPP2CA, BMPR1A, RAB38, FZD2, FOXC1, PRDX1, CDC50B, PREX1, CDC42, GTPBP2, PDE6B, SCNN1G, VPS11, SOX12, NSD1, GPT, DVL2, TRPV4, GRB2, TWIST1, JMJD1C, TMED5, B3GNT6, BOLA2, HEY1, POMGNT1, DIAPH1, KCNE3, NRXN2, SMC3, CDC25B, RYBP, MAN1B1, CD200, GABRD, CAMK2G, CHRNE, UQCRH, KIF25, PDE2A, ACOX3, ARRB2, GPC3, NUSAP1, CIITA
